Paper: PMC9928029
Source: Rummagene, which extracts columns of genes from supplementary tables. Genes are given as human symbols even where the study used another organism, and not in the table's order.

Column: media-1.pdf-1-Host_Gene
Caption: The biogenesis of circRNAs is explained by the occurrence of a backsplicing event (see **Suppl. Fig. 1**)
Genes (8): CPSF6, DYM, ELF2, KAT6B, PHF21A, RIMS2, RTN4, STAU2
